Paper: PMC4795970
Source: Rummagene, which extracts columns of genes from supplementary tables. Genes are given as human symbols even where the study used another organism, and not in the table's order.

Column: v1.xml-Table_1-Gene
Genes (15): VEGFA, MYC, FOSL2, MMP1, ERBB2, BCL2, TGFB3, HES5, CSF1R, HSP90AA1, MMP9, CCND1, FLI1, AKT1, MMP2

Column: v1.xml-Table_2-Gene; v1.xml-Table_3-Gene; v1.xml-Table_5-Gene
Genes (11): MMP9, MMP2, HES5, ERBB2, MYC, HSP90AA1, CSF1R, FOSL2, AKT1, FLI1, TGFB3
